Paper: PMC3157732
Source: Rummagene, which extracts columns of genes from supplementary tables. Genes are given as human symbols even where the study used another organism, and not in the table's order.

Column: oncotarget-01-367.nxml--Gene
Caption: While the risks of CLL and ALL associated with each of the **1**  CLL and ALL susceptibility loci identified through genome-wide association studies [8-12]SP140FARP2IRF4PRKD2IKZF1CDKN2A CDKN2BARIDB5CEBPE
Genes (6): CEBPE, FARP2, IKZF1, IRF4, PRKD2, SP140
